Paper: PMC11866962
Gene lists read by software from the paper's tables and supplementary files (Rummagene). Names were converted to human gene symbols, whatever the organism studied; row order is not kept.

Column: KEPI_A_2471129_SM5522.xlsx-PGES-Unnamed_5
Genes (14): ACTN1 ANAPC10 AP3S1 CHD3 GMDS LMNTD1 RASA3 SH3GL1 SSBP3 STC2 SVIL UACA UBR4 ZMIZ1
